Gene lists read by software from the paper's tables and supplementary files (Rummagene). Names were converted to human gene symbols, whatever the organism studied; row order is not kept.

Genes (6): RPS27 HTR1E RPS28 RPS29 FAU RPS26
Column: 10899_2024_10366_MOESM1_ESM.pdf-44-Unnamed_0

Genes (9): RPS16 HTR1E RPS24 RPS20 RPS29 RPS15 RPS18 RPS27 RPS25
Column: 10899_2024_10366_MOESM1_ESM.pdf-44-S14

Paper: PMC12116982
